Paper: PMC8164775
Source: Rummagene, which extracts columns of genes from supplementary tables. Genes are given as human symbols even where the study used another organism, and not in the table's order.

Column: 12967_2021_2914_MOESM5_ESM.xlsx-Supplementary_Table_1-ENSG00000004455
Caption: The lowest soft threshold power = 6, by which the scale free R2 > 0.8**5**  Additional file 5: Table S1. The hub genes obtained from WGCNA for AML
Genes (729): ABHD16A, ACADM, ACLY, ADAP2, ADIPOR1, ADNP2, AFF4, AFMID, AHSA1, AHSP, ALDH18A1, ALDH5A1, ALG1, ALG8, ANAPC1, ANK1, ANLN, ANXA3, AP1G1, AP1S2, APEH, ARAP3, ARG1, ARHGAP24, ARHGEF10L, ARHGEF39, ARK2N, ARL5B, ARMC6, ARPC5L, ASAP1, ASF1B, ASPM, ATAD2, ATG14, ATG4C, ATIC, ATP1B2, ATXN1L, AURKA, B4GALT6, BANF1, BCL10, BCL11B, BCL2L15, BCL3, BCL6, BCS1L, BGN, BICDL1, BIRC5, BLTP2, BPI, BPNT1, BRIP1, BUB1, BUB1B, C14orf119, C18orf21, C19orf38, C19orf44, C1GALT1C1, C1QBP, C20orf96, C3orf38, C5AR1, C5AR2, CA1, CACUL1, CAD, CAMK4, CAPS, CASP1, CASP8AP2, CCDC61, CCNA2, CCNB1, CCNB2, CCNF, CCNT1, CCT2, CCT7, CD1D, CD2, CD247, CD28, CD300C, CD300LB, CD3E, CD3G, CD74, CD8B, CDA, CDC20, CDC25A, CDC25C, CDC45, CDC6, CDCA2, CDCA3, CDCA5, CDCA8, CDK1, CDK11A, CDK16, CDK4, CDK6, CDKN3, CEACAM1, CEACAM6, CEACAM8, CENPA, CENPC, CENPE, CENPF, CENPI, CENPM, CENPO, CENPW, CEP55, CEP95, CFL2, CHAF1A, CHAF1B, CHCHD3, CHCHD4, CHEK1, CHRM4, CHST15, CHTF8, CIITA, CIP2A, CIT, CKAP2L, CKS1B, CLSPN, CNTD1, COA3, COA4, COL17A1, COPB2, COQ10B, COQ5, COQ9, COTL1, COX15, CPSF2, CR1, CRY2, CT45A5, CUEDC2, CXCL16, CYBB, CYBC1, CYP4F3, DBF4, DCAF7, DCTPP1, DDX23, DDX24, DDX60, DEDD2, DEPDC1, DEPDC1B, DFFA, DHFR2, DHODH, DIABLO, DIAPH3, DIPK1B, DLGAP5, DNA2, DNAAF10, DNAJA3, DNAJC25, DNMT1, DPAGT1, DRC5, DSCC1, DTD2, DTL, DTYMK, DUSP8, DYNLL1, E2F8, ECHDC1, EDEM3, EEF1A1, EEF1AKMT1, EEF2, EGFL7, EHMT2, EIF1, EIF1AY, EIF2D, EIF3I, EIF3L, ELF2, ELL, ELP3, EME1, ENTPD1, EPRS1, ERCC6L, ERG, ERVK3-1, ESCO2, ESPL1, ETF1, ETV3, EVI5, EXO1, EXOSC5, EXTL2, FAM133B, FAM178B, FAM209B, FAM216A, FAM76B, FANCD2, FANCI, FASTKD1, FASTKD5, FBXO33, FCER1G, FCGR2A, FECH, FEM1C, FEN1, FGD2, FHIP2A, FOXM1, FPGS, FPR1, GABARAPL1, GANAB, GART, GATD1, GATD3, GEMIN6, GIN1, GINS1, GINS3, GINS4, GLE1, GMEB2, GMNN, GNA13, GNS, GTF2B, GTSE1, GUCY1A1, GVQW3, GYG1, GYPA, GYPE, H2AC13, H2BC13, H2BC18, H2BC5, H3C13, H3C4, HAPSTR1, HBQ1, HECA, HEMK2, HIBCH, HINT1, HJURP, HK3, HLA-DMA, HLA-DMB, HLA-DPA1, HLA-DPB1, HLA-DRA, HLA-DRB1, HNRNPL, HOOK3, HOXA2, HOXA3, HOXA4, HOXA5, HOXA6, HOXA7, HP, HSF2, HVCN1, ICE2, IFI30, IGLL5, IKZF5, IL1RN, IL32, IL7R, ILKAP, INCENP, INO80D, INTS7, IPCEF1, IQGAP3, IQSEC1, IRGQ, IVD, JOSD1, JPT2, JUP, KANSL2, KAT7, KCNH2, KCTD12, KDM3A, KIF11, KIF14, KIF15, KIF18A, KIF18B, KIF20A, KIF23, KIF24, KIF2C, KIF4A, KIF4B, KIFC1, KLF1, KLF5, KLHL15, KLHL28, KLK10, KNL1, KRCC1, KRR1, LACTB2, LARP1, LARP4B, LARS1, LCK, LDAH, LEF1, LENG8, LILRA1, LILRA5, LILRA6, LILRB1, LILRB3, LILRB4, LRPPRC, LRRC25, LRRC57, LRRK2, LTF, LYRM7, LZTS3, MAD2L1, MAD2L1BP, MAP3K3, MARCHF1, MAST3, MAST4, MATN1, MBIP, MCCC2, MCM10, MED6, MEGF9, MELK, MEN1, MESD, MEX3C, MIER3, MKI67, MKS1, MMACHC, MMP8, MOAP1, MPEG1, MRPL12, MRPL24, MRPL3, MRPL57, MRPS26, MS4A6A, MSH2, MTCH2, MTMR11, MYBL2, MYL4, NAA30, NACA, NADK, NAGA, NAIP, NCAPD3, NCAPG, NCAPH, NCF1, NCF2, NDC80, NDUFA8, NDUFAF1, NDUFAF5, NDUFB3, NDUFV2, NECAP1, NEK2, NEK9, NELL2, NFAM1, NFKB2, NGDN, NHP2, NINJ1, NME6, NMNAT1, NMT1, NOP53, NOP56, NPL, NPM3, NPR3, NSF, NUCLEOLIN, NUDCD1, NUF2, NUSAP1, OIP5, OLR1, ORC1, OSBP2, P2RY13, PABPN1, PARP1, PARP4, PARP6, PARPBP, PATL1, PCDHGC5, PCED1B, PCNA, PDCD11, PFAS, PFKFB3, PFKFB4, PGBD2, PGLYRP1, PHF1, PIGA, PIK3R5, PKLR, PLEKHM2, PLK1, PLK4, PMS1, PMVK, PNN, PNPLA1, POC1A, POLA2, POLD1, POLD2, POLE2, POLG2, POLH, POLQ, POLR1E, POU2F2, PPTC7, PRC1, PRDX3, PREB, PREPL, PRKAR1A, PRMT1, PRMT5, PSMC6, PTPRJ, QARS1, RAB10, RAB39A, RAB40A, RAB8B, RACGAP1, RAD51, RAD51AP1, RAD54L, RARA, RASGRP1, RASSF4, RBM15, RBM34, RBM47, RBSN, RECQL4, RELB, REM2, RFC5, RGL4, RHAG, RHCE, RIMOC1, RLF, RLIM, RMI1, RNASE6, RNASEH1, RNASEL, RNF103, RNF11, RNF138, RNF20, RNF220, RNMT, RPE, RPGRIP1L, RPL10, RPL10A, RPL13, RPL13A, RPL14, RPL15, RPL18, RPL18A, RPL19, RPL22, RPL23, RPL23A, RPL24, RPL29, RPL3, RPL30, RPL31, RPL32, RPL34, RPL35A, RPL38, RPL4, RPL5, RPL7A, RPLP0, RPP25L, RPP40, RPS13, RPS14, RPS15, RPS16, RPS18, RPS2, RPS23, RPS27A, RPS29, RPS3A, RPS4Y1, RPS5, RPS6, RPS7, RPS8, RPSA, RRM1, RRM2, RRP9, RSRC2, RUVBL1, S100P, SAMD8, SAXO5, SCAP, SCIMP, SCML4, SDE2, SEC23IP, SELPLG, SENP5, SERBP1, SGO1, SGSH, SHANK3, SHCBP1, SHLD3, SIAH1, SIGLEC7, SIGLEC9, SIRAL1, SIRPB1, SIRPD, SKA1, SKA3, SKIL, SLC11A1, SLC15A3, SLC16A6, SLC26A11, SLC33A2, SLC35A5, SLC43A2, SLC49A4, SLC6A9, SLC71A1, SLC7A7, SLPI, SMARCA4, SMARCAL1, SMARCC1, SMC2, SMIM24, SNAPIN, SNIP1, SNRPA1, SNRPD3, SOX12, SPAG5, SPC24, SPC25, SPN, SPTA1, SPTB, SRSF1, STIL, STK38, STOML2, STX11, SUPV3L1, TAS2R30, TBCK, TBX21, TCF7, TCN1, TEDC2, TFDP2, TFEB, THEMIS2, THNSL1, THUMPD2, TICRR, TIGIT, TIMELESS, TIMMDC1, TIPE2, TLR7, TMA16, TMEM182, TMEM183A, TMEM184C, TMEM201, TMEM250, TMSB4Y, TOMM20, TOP2A, TPX2, TRAF6, TRAIP, TRIM27, TRIM39, TRIP13, TRMT1L, TROAP, TRUB2, TSEN2, TSPYL2, TTK, TTLL12, TUBGCP4, TUFM, TWF1, TYW5, UBA1, UBE2C, UBE2T, UBTD1, UGDH, UNC119, UNC93B1, URB1, USP30, USP9Y, UTP15, VAMP8, VCPKMT, VKORC1L1, VPS35, VPS41, VPS51, VPS72, VRK1, WDHD1, WDR12, WDR3, WDR62, WDR76, WHAMM, WHR1, WTAP, XPO1, XRCC3, YAE1, YAF2, YOD1, YWHAE, ZACN, ZBED8, ZBTB12, ZBTB21, ZBTB43, ZBTB5, ZBTB7B, ZDHHC16, ZFP91, ZFY, ZKSCAN3, ZMYM4, ZMYND15, ZNF121, ZNF136, ZNF146, ZNF317, ZNF326, ZNF394, ZNF420, ZNF573, ZNF594, ZNF639, ZNF699, ZNF785, ZNF800, ZNF805, ZNF816, ZNF821, ZNFX1, ZRANB3, ZWINT, ZXDB

Column: 12967_2021_2914_MOESM6_ESM.xlsx-Supplementary_Table_1-LOC441204
Caption: (including 421 non-APL AML cases) have more samples than that of TCGA dataset (including 13**6**)  Additional file 6: Table S2. The overlapped genes of modules correlating with NPM1 significantly, by analysis based on TCGA and BeatAML database, respectively
Genes (44): ADCY2, C1QL1, CPNE8, HOXA1, HOXA10, HOXA11, HOXA13, HOXA2, HOXA3, HOXA4, HOXA5, HOXA6, HOXA7, HOXA9, HOXB2, HOXB3, HOXB4, HOXB5, HOXB6, HOXB7, HOXB8, HOXB9, ITGB4, LMX1B, MEIS1, MPV17L, NCR2, NKX2-3, NRG4, OCLN, PBX3, PDGFD, PI15, PRDM16, PTGFR, RPS6KA2, SARM1, SCHIP1, SDSL, SEL1L3, ST8SIA6, SYTL4, TSLP, WNT7B
